Paper: PMC2891408
Gene lists read by software from the paper's tables and supplementary files (Rummagene). Names were converted to human gene symbols, whatever the organism studied; row order is not kept.

Column: v1.xml-Table_3-Unnamed_0; v1.xml-Table_4-Genes
Genes (5): HPGD ZDHHC4 TNFRSF11B IRF3 CCN4
